Paper: PMC4062092
Source: Rummagene, which extracts columns of genes from supplementary tables. Genes are given as human symbols even where the study used another organism, and not in the table's order.

Column: m-01-00110-sup13.pdf-0-Unnamed_2
Genes (6): C2 C3 C4A C5 C5AR1 C6

Column: m-01-00110.pdf-4-using_the
Genes (5): C2 C3 C4A C5 C6
